Gene lists read by software from the paper's tables and supplementary files (Rummagene). Names were converted to human gene symbols, whatever the organism studied; row order is not kept.

Genes (9): IL4, TLR2, IL6, TNFRSF1B, TNFRSF1A, CD200, CX3CL1, IRAK1, TLR4
Column: 1742-2094-9-23.nxml--Gene
Caption: II SYBR Green reagents (Stratagene). The thermal cycler conditions were as follows: hold for **1**  Primer sequencesCD200CyclophilinCX3CL1Hmgb1IL-1βIL-4IL-6IRAK1NfκB p65TLR2TLR4TNF-αTNFR1TNFR2

Paper: PMC3298520
